Source: Rummagene, which extracts columns of genes from supplementary tables. Genes are given as human symbols even where the study used another organism, and not in the table's order.

Genes (20): PPP1R14A, TPM4, ADAMTS9, CALCR, MET, GHR, SOX4, PPP1R1A, CACNG1, ZNF148, RC3H2, ZNF165, ADRB1, CFH, TYRP1, MOXD1, FRRS1, SLC2A3, RECQL4, HMGA1
Column: 6604316x1.doc-0-Unnamed_0
Caption: Click here for additional data file

Genes (20): ADRB1, SLC2A3, MET, SOX4, ZNF165, CFH, MOXD1, HMGA1, NTRK2, CACNG1, ADAMTS9, GHR, TYRP1, FRRS1, PPP1R1A, RECQL4, CALCR, TPM4, PPP1R14A, RC3H2
Column: 6604316a.nxml--Unnamed_0
Caption: based on differential fold change between metastatic and nonmetastatic outcome cases, P-value, clinical relevance (**Table 1**)  Candidate prognostic classifier genes for soft tissue sarcoma ranked by log2 discriminatory fold changePPP1R1ANTRK2FRRS1ADRB1CFHZNF165CALCRCMAHMETHMGA1PPP1R14ATYRP1TPM4ADAMTS9GHRSLC2A3SOX4CACNG1RECQL4FLJ10292MNABMOXD1

Genes (65): SERF2, TDG, CEPT1, NCOR2, ERCC1, ASAH1, FOXN3, TPI1, N4BP2L2, PPP3CA, GAPDH, FEZ2, MMGT1, NAB1, RACGAP1, LARS2, PAN3, ZNF451, PRXL2A, FAM13A, CKAP4, NCOA4, TUBA1B, RPL5, CRLF3, CD164, ACACB, EIF4E2, SERPINE2, EHBP1, MTCH2, SBF2, SLC16A7, MDC1, CPE, USP3, TENT2, CXXC5, TSC22D2, MACF1, SH3YL1, ALDH9A1, PSMB1, MACROH2A1, PPIB, EBF1, PDHB, MTHFD2, FAM168A, EPM2AIP1, BOC, PLEKHH1, SRPX, CEP350, ACTG1, HLA-A, SC5D, RBMS3, FBXO11, BGN, ACTB, PSME4, ABCA1, SLC2A3, JMJD6
Column: 6604316x2.xls-Gene_List_1-Gene_List_1
Caption: Click here for additional data file

Genes (334): ASCL2, IDE, VANGL2, ARF1, GABBR1, DSG4, PLEK2, ARF3, POGLUT2, GYG2, SPATA13, EPHA5, PARD3, SRP72, RGS1, GAMT, PROP1, SLC17A4, BMAL2, FLOT1, GLCCI1, PRPF40A, DNAI7, R3HDM4, CYB5R1, SIGLEC7, NR2C2, MMP20, SULF1, NOL4L, KLK15, ITFG1, BPNT1, PSPC1, GTF3C2, STX16, PPP1R1A, PQBP1, LENEP, CDC27, NUMB, SLC7A9, ANO9, PPP1R17, GJA1, STXBP3, PCDHB12, PTP4A1, APMAP, CTRB1, LYZL4, PRXL2A, PWWP3B, DYM, ZNF211, DHX30, TSPAN14, RECQL, GOLPH3, STRC, OLFML1, YPEL5, DIP2C, PPEF1, CALHM5, ASPM, PVR, AZI2, AOPEP, MGAT4C, CACNG1, BLZF1, PHF14, CDC14A, LUM, NUS1, GAPDHS, ABCF3, MET, FBXO32, DTNA, PRICKLE4, SLC12A8, AKIRIN2, ANAPC11, GHR, DHCR7, FUT7, BCL2L14, KAZALD1, SULT1C2, ANLN, SVIL, PRKAR2B, FMNL2, POLR1A, SCRN1, PSMA6, GRIP2, CYP4A11, FAM194C, NT5C2, EIF4ENIF1, CCDC6, ABHD14A, ZNF662, INTS15, RFC1, CD1D, SELENOI, MLLT10, NFIC, WASHC2C, POLD3, KIF3C, PPP1R14A, MRPS35, MOXD1, BTF3, ANTXR2, ARSB, RNF213, AURKA, EDIL3, TXNDC15, TGFBR3, SEZ6L2, CXCL8, NANOS1, IL27, GIPC2, RGS12, ERBB4, TRPM4, RAB5A, ITPR3, ZNF165, PIK3C2A, CAMKK1, ZDHHC2, ARHGAP22, PROX1, CST4, NRP1, DNAJC4, ZNF471, PBK, LYRM2, ALDH2, KRTAP4-6, TNFAIP1, CFH, SCP2D1, CNTNAP3, FZD4, GTF3C3, ANKS1B, ZNF333, PDLIM7, ARFGEF1, GLS2, PLCD1, WNT11, LGALSL, ENTPD2, RGS8, DSPP, CST7, KCNH8, KIF6, RLF, PITPNA, SYNE2, DTX2, UBE2J1, GATAD2A, ATP13A3, NTRK2, ZNF343, PGBD3, FAM221B, BIN1, SF3A3, CHAD, SOCS7, IER5, ZNF284, IL6ST, MYT1L, BRAP, ZMYM2, GHSR, LAMA2, PAFAH1B1, LYPLAL1, GUCY2F, FHIT, GALT, NAGS, FADS1, DUSP3, TCTN3, MAU2, LEPROTL1, MANSC1, SLCO1C1, DFFA, NRL, IL12B, HAPLN2, TESMIN, LIPC, ADRB1, RAC3, ATP6V0A1, DOK4, HOXD4, MMP14, MALSU1, ZNF626, SLC25A5, FEZ2, NT5E, TES, CALCR, DNAL4, MEX3C, OPN1SW, GNPNAT1, INPPL1, ATP6V1C1, FGF18, LHFPL6, RASSF5, FLAD1, MTMR2, ALDH1L2, CNKSR3, PIP5K1B, CMTM4, MCM8, MCUR1, SDC3, FERMT1, KMT5B, NR6A1, SH3TC2, GALNT1, UBE2I, UTP14A, CCND3, CEP350, TINAG, TMOD2, RET, TRIM50, CD80, STAU1, TNN, RAP1GDS1, NAGLU, CBFA2T2, ZDHHC3, GATA3, TMEM43, UCP2, DYRK3, SS18, TAB2, TLK2, ZCCHC2, HMGA1, HSPB2, KRAS, AFF3, VWA1, KIF21A, PDZRN3, CACNG4, GPATCH2, TPM4, SPATA4, ABI3BP, CPXM2, ATP6V1C2, RAB28, POLI, SLC2A3, BHLHE41, SULT1B1, DUSP26, ADAMTS9, SKIL, ACACB, ZBTB2, PCTP, ZNF91, TNRC18, FRRS1, DUS4L, MRGPRX4, TTC16, CCNJ, NIPBL, ELOA, ROCK1, MAP2K2, STK16, NLRX1, GFM2, CNTNAP2, COQ7, GPALPP1, PRDX2, CYP2C9, TRAM1, STXBP6, KCNS3, MYOM1, CAMK2D, KLK8, SORT1, TYRP1, MYH7B, MTCP1, RECQL4, ULK1, UBE2V2, ATG4A, PLN, KLHL42, SSH3, RBPJ, NDUFC2
Column: 6604316x2.xls-Gene_List_2-Gene_List_2
Caption: Click here for additional data file

Genes (33): GOLPH3, ADAMTS9, UCP2, PROX1, TNN, CCND3, PROP1, TRPM4, GYG2, RC3H2, MGAT4C, RGS8, SLCO1C1, ATP13A3, CYP4A11, SS18, BHLHE41, CNKSR3, ZDHHC3, BFSP1, CACNG1, CNTNAP3, PRKAR2B, PRXL2A, KIF6, SORT1, BLZF1, MALSU1, SOX4, ANGPT1, FLOT1, PPEF1, MOXD1
Column: 6604316x2.xls-Gene_List_3-Gene_List_3
Caption: Click here for additional data file

Paper: PMC2361698
